Paper: PMC11193738 (part 3 of 3)
Gene lists read by software from the paper's tables and supplementary files (Rummagene). Names were converted to human gene symbols, whatever the organism studied; row order is not kept.

Column: 41467_2024_48647_MOESM10_ESM.xlsx-Data_S7-Data_S7_HNF1A_beta_cell_targets_commonly_found_in_the_ChIP-Seq_data_for_D20_EP_and_human_islets_within_10kb_upstream_downstream_of_TSS1
Genes (28): ACSM3, C6, COBLL1, CTDSPL, EEF1A1, EPCAM, FCGBP, FSAF1, GPR39, HGD, IL17RE, IL36R, INPP4B, MAP3K9, NR5A2, NSFL1C, PAK4, PAX4, PLCH1, RHOB, SEL1L, SLC22A2, SLC3A1, SOAT1, TACC1, TGFBR2, TLE4, VMP1

Column: 41467_2024_48647_MOESM11_ESM.xlsx-Data_S8-Data_S8_Common_HNF4A-_and_HNF1A-bound_ChIP-Seq_targets_in_human_islets_and_HepG2_cells_based_on_all_peaks
Genes (80): ABCD3, AMBP, ANKRD46, ARHGAP42, ARHGEF10L, ATP1B1, AUH, CDK5RAP2, CHN2, CRYM, CSMD1, CXXC4, DCTN6, DLGAP1, EDN1, EEF1A1, ELF3, ENKUR, ENPP6, ERLN, ERN1, FZD5, GNAI2, GNAQ, GPRC5C, GRAMD2B, HGD, HHLA2, IFNAR2, INAVA, INO80D, INPP4B, KIAA0930, KSR1, LAMB1, MOB3B, MRO, MTAP, NEDD9, NIBAN2, NR5A2, P2RX4, PAX4, PCED1B, PDGFA, PEX26, PLEKHG7, PPFIBP2, PPP1R1C, PRDM16, PRLR, PTP4A1, PTPRZ1, RAD51B, RBM47, RDH12, RNF19B, RREB1, RUNX1, SCOC, SIPA1L3, SLC22A2, SLC25A51, SLC4A2, SLMAP, SMPDL3A, SPATA13, SPIDR, SPTBN1, ST3GAL1, SUSD1, TCF7L2, TGFBR2, TMEM17, TNFSF15, UGDH, VEGFA, VMP1, ZFP36L1, ZFP36L2

Column: 41467_2024_48647_MOESM11_ESM.xlsx-Data_S8-Unnamed_1
Genes (321): ABCA1, ABCA8, ABCA9, ABCC4, ABCD3, ABCG2, ACTR3, ACVR2A, ACY1, ADCY9, ADRA2C, AGPAT2, AGT, AHCY, AHSG, AIFM2, AKR1C3, AKR1D1, ALDH1A1, ALDH3A2, AMDHD2, ANPEP, AP3D1, APOB, APOBEC3A, ARHGAP18, ARHGAP26, ARHGAP32, ARHGEF10L, ARSB, ASAP2, ASB7, ASGR1, ASPSCR1, ASS1, ATP1B1, ATP6V0A1, ATXN1, ATXN7, AXIN2, BAIAP2L2, BANF2, BCAM, BCAR1, BCHE, BCKDHB, BCL11B, BCL3, BIN1, BPHL, BTBD16, CA13, CALD1, CAMK2N1, CAPN12, CARD10, CCL20, CCN2, CCNYL1, CDC42EP4, CDH11, CDK10, CDK5RAP2, CDKAL1, CDKN2AIP, CELSR1, CEP112, CERS4, CHD1, CHD2, CHD6, CHKA, CHN2, CLIC1, CMIP, COBL, COBLL1, COX19, CRACD, CTIF, CXXC5, CYB5A, CYB5B, CYP26B1, DAG1, DCAF11, DCTD, DCUN1D4, DDX18, DEAF1, DLGAP4, DNAH17, DPP4, DRC7, DYNLRB2, EEA1, EEF1A1, EGLN3, ENC1, ENPP1, EPC1, ERF, ETV4, FAM50B, FBXO31, FBXO33, FCHSD2, FEM1B, FERMT1, FGFR3, FGFR4, FOXA1, FOXO1, FOXQ1, FRZB, FSCB, FTH1, FZD5, GADD45G, GALNT2, GATA6, GATM, GLI3, GLYAT, GLYATL3, GPR171, GPRC5C, GRB2, GTF2IRD1, HEATR5A, HIVEP2, HMOX1, HNF1A, HNMT, HNRNPA3, IFNGR1, IGF1R, IGF2BP2, IGF2BP3, IL17RE, INAVA, INO80D, INSR, IPO5, JAML, KANK1, KIFC3, KLHL14, KPNA7, KRT8, LAMB1, LAMP2, LAPTM4A, LGSN, LHFPL2, LPP, LRFN5, LRIG1, LRRC8D, LYAR, MAGI1, MALSU1, MAP4K4, MAST3, MGST2, MMD, MPST, MSR1, MTA3, MTUS1, MYLK, MYO5B, NBR1, NCKAP1, NEDD4, NEDD9, NEK6, NEU4, NFIA, NFIX, NHSL1, NIBAN2, NIPSNAP1, NIPSNAP2, NOL11, NR5A2, NRIP1, NUBPL, NUDT2, NUMB, NUP210, OSBPL10, PAK4, PARD6B, PCGF5, PDE9A, PER2, PEX26, PFDN4, PHF3, PHF8, PIM1, PKDCC, PKP4, PLCB1, PLEKHA7, PLEKHM3, PLXNC1, POU2AF1, POU2F1, PPIL2, PPP4R1, PSAT1, PTBP2, PTP4A1, PTPRK, RABGAP1L, RALGAPA1, RAP1GAP, RASGRF1, RBM20, REEP3, RIPK4, RNF19B, RNGTT, RPH3AL, RPRD2, RREB1, RTKN, RXRA, SACK1D, SALL1, SAMD4A, SBF2, SC5D, SCARB1, SDC1, SEC23A, SEPHS2, SERPINA10, SERPINA3, SERTAD2, SH3BGRL2, SH3GLB1, SHB, SLC12A7, SLC13A3, SLC19A3, SLC1A7, SLC22A23, SLC30A1, SLC35D2, SLC39A11, SLC5A6, SLC8A1, SLCO4C1, SMAD3, SMAD7, SMLR1, SMOC1, SMOX, SMPDL3A, SNTB1, SNTG1, SNX9, SPAG9, SPATS2L, SPHK1, SPTSSA, ST3GAL1, STAU1, STXBP6, SULT2B1, SYN3, SYNJ2, TACC2, TANGO6, TBC1D16, TBC1D8, TBX15, TBX3, TCAF1, TEAD1, TEX2, THADA, THOC2, THSD7B, TMEM17, TMEM232, TMEM245, TNFRSF10A, TNFRSF10B, TNS3, TRIO, TTC6, UBAP1, UCHL5, UGGT1, UNC93A, UPK3A, UPP2, UQCC1, UQCRC2, USP25, UTRN, VASP, VAV2, VDAC1, VEGFA, VMP1, VPS54, VRK2, WDR70, WDR81, WSCD1, ZC3H3, ZCCHC2, ZFP36L2, ZNF277, ZNF827, ZSCAN21
